Gene lists read by software from the paper's tables and supplementary files (Rummagene). Names were converted to human gene symbols, whatever the organism studied; row order is not kept.

Genes (13): SLC7A9 SLC7A2 SLC7A8 SLC7A4 SLC7A6 SLC7A3 SLC7A5 SLC7A1 SLC7A11 SLC7A7 SLC7A13 SLC7A10 SLC7A14
Column: 12957_2018_Article_1535.nxml--Gene
Caption: Tumor size was negatively correlated with SLC7A3 mRNA expression. Thyroiditis was significantly correlated with SLC7A**2**  Linear regression analysis between clinicopathologic characteristics and normalized SLC7 family gene expression in thyroid cancer patientsSLC7A1SLC7A2SLC7A3SLC7A4SLC7A5SLC7A6SLC7A7SLC7A8SLC7A9SLC7A10SLC7A11SLC7A13SLC7A14

Paper: PMC6297957
